Source: Rummagene, which extracts columns of genes from supplementary tables. Genes are given as human symbols even where the study used another organism, and not in the table's order.

Genes (28): PCMTD1, CLK3, PLEKHG1, PIEZO1, RAB8B, TM9SF2, CHMP6, WAPL, CCNDBP1, CRNKL1, IKBKB, MTOR, CPA4, PBX1, NIP7, ZC3H4, CARMIL1, LARS2, DDX20, SAMD4B, GCFC2, NMT2, GMPPB, SNAP29, NECAP2, LDOC1, MFN1, SLC39A7
Column: JCB_202311127_TableS1.docx-0-Gene_name

Genes (25): DDX60L, SMARCA1, ABCB6, DUS3L, UBR1, FHOD1, ZCCHC8, MRPL13, RBM28, PPP1R13L, PTPRJ, ABR, CLCC1, ARPC1A, DRG2, CALD1, RBBP6, CAMSAP2, CAPS, RBM6, PRCP, WNK1, SDAD1, IRF2BP2, PRPF3
Column: JCB_202311127_TableS2.docx-0-Gene_name

Paper: PMC11194678
